Paper: PMC12783806
Gene lists read by software from the paper's tables and supplementary files (Rummagene). Names were converted to human gene symbols, whatever the organism studied; row order is not kept.

Column: 41420_2025_2855_MOESM6_ESM.xls-significant_proteins--Lnc--Ctrl-Unnamed_2
Genes (30): ALOX12B, AZGP1, DSC3, H4C1, HNRNPA2B1, HNRNPA3, HNRNPAB, HNRNPK, HRNR, HSPE1, KRT14, KRT16, NUCLEOLIN, P4HB, PCBP1, PKP1, QKI, RPL13, RPL14, RPL18, RPL27A, RPL28, RPL32, RPL36, RPL4, RPS3, RPS9, RPSA, TXN, YBX1

Column: 41420_2025_2855_MOESM6_ESM.xls-significant_proteins--Lnc--Ctrl-Unnamed_12
Genes (35): ALOX12B, AZGP1, DSC3, H2BC15, H4C1, HNRNPA2B1, HNRNPA3, HNRNPAB, HNRNPK, HRNR, HSPE1, KRT14, KRT16, NUCLEOLIN, P4HB, PCBP1, PCBP2, PKP1, QKI, RPL13, RPL13A, RPL14, RPL18, RPL27A, RPL28, RPL32, RPL36, RPL4, RPS10, RPS3, RPS9, RPSA, TXN, UBA52, YBX1

Column: 41420_2025_2855_MOESM6_ESM.xls-significant_proteins--Lnc--Ctrl-Unnamed_19
Genes (29): ALOX12B, AZGP1, DSC3, HNRNPA2B1, HNRNPA3, HNRNPAB, HNRNPK, HRNR, HSPE1, KRT14, KRT16, NUCLEOLIN, P4HB, PCBP1, PKP1, QKI, RPL13, RPL14, RPL18, RPL27A, RPL28, RPL32, RPL36, RPL4, RPS3, RPS9, RPSA, TXN, YBX1

Column: 41420_2025_2855_MOESM6_ESM.xls-significant_proteins--Lnc--Ctrl-Unnamed_20
Genes (48): ALOX12B, AZGP1, DSC3, H2BC14, H4C1, H4C11, H4C12, H4C13, H4C14, H4C15, H4C16, H4C2, H4C3, H4C4, H4C5, H4C6, H4C8, H4C9, HNRNPA2B1, HNRNPA3, HNRNPAB, HNRNPK, HRNR, HSPE1, KRT14, KRT16, NUCLEOLIN, P4HB, PCBP1, PCBP2, PKP1, QKI, RPL13, RPL13A, RPL14, RPL18, RPL27A, RPL28, RPL32, RPL36, RPL4, RPS10, RPS3, RPS9, RPSA, TXN, UBA52, YBX1

Column: 41420_2025_2855_MOESM7_ESM.docx-1-QKI
Genes (7): HNRNPAB, HNRNPK, PCBP1, PCBP2, RPL14, RPL27A, YBX1

Column: 41420_2025_2855_MOESM7_ESM.docx-4-HIST1H4A
Genes (8): H4C1, HRNR, PKP1, RPL13, RPL13A, RPS3, RPS9, UBA52

Column: 41420_2025_2855_MOESM7_ESM.docx-5-RPL18
Genes (9): ALOX12B, AZGP1, HNRNPA2B1, P4HB, RPL28, RPL32, RPL4, RPSA, TXN

Column: 41420_2025_2855_MOESM8_ESM.xlsx-Sheet1-ChIRP-MS
Genes (10): HNRNPA3, HNRNPAB, HNRNPK, KRT16, PCBP1, PCBP2, QKI, RPL14, RPL27A, YBX1

Column: 41420_2025_2855_MOESM8_ESM.xlsx-Sheet1-Lnc_Pro
Genes (6): KRT16, PCBP1, PCBP2, QKI, RPL14, YBX1

Column: 41420_2025_2855_MOESM10_ESM.xlsx-B-IP_vs_B-input-Unnamed_1
Genes (1588): A4GNT, AARD, ABCA5, ABCA7, ABCB10, ABCC5, ABCF2, ABHD10, ABHD4, ABR, ACAA1, ACACA, ACAD9, ACADSB, ACIN1, ACKR4, ACSF3, ACSS2, ACTG2, ACTR3C, ACVRL1, ADAM10, ADAM15, ADAM20, ADAMTS10, ADARB1, ADAT2, ADCK2, ADD1, ADD3, ADGRG5, ADH7, ADIPOQ, ADIPOR1, ADORA3, ADPGK, ADPRS, ADRM1, AEBP2, AGAP2, AGPAT2, AGPAT3, AHSG, AIF1L, AIRIM, AJUBA, AK7, AKAP1, AKAP9, AKR7A3, ALDH1L1, ALDH2, ALDH4A1, ALDH9A1, ALG2, ALOX12B, ALYREF, AMACR, AMBP, AMD1, AMOTL2, AMZ1, AMZ2, ANAPC11, ANGPTL2, ANK3, ANKH, ANKRD22, ANKRD26, ANKRD33, ANKRD39, ANKRD46, ANKRD54, ANKRD60, ANKRD63, ANO1, ANO4, ANO6, ANP32B, APOBEC1, APOBEC3F, APOE, APOH, APOL1, APTX, AQP6, AR, ARF4, ARHGAP22, ARHGAP23, ARHGAP31, ARHGAP33, ARHGAP39, ARHGEF26, ARHGEF28, ARHGEF35, ARHGEF5, ARID3C, ARID5B, ARL4A, ARL5C, ARMC3, ARMC5, ARMC8, ARPC1B, ASIC2, ASIC4, ASPN, ASTL, ATAT1, ATF3, ATG5, ATG9B, ATOH8, ATP10A, ATP13A4, ATP1A4, ATP1B3, ATP5MC1, ATP6V0A2, ATP6V0E2, ATPSCKMT, ATRNL1, ATXN7, AVPR1A, B3GALT5, B3GNT4, B3GNT5, B3GNT6, B4GALT1, BABAM2, BACE1, BACE2, BACH2, BATF, BATF3, BBS1, BBS5, BCAS1, BCAT2, BCL2L1, BCL6, BDH2, BEND3, BEST2, BIRC7, BKGD, BLOC1S3, BLTP2, BMERB1, BMP7, BPHL, BRD2, BRIP1, BRSK2, BTG1, BTLA, BTN1A1, BTN3A3, BUB1B, C10orf105, C10orf95, C12orf75, C15orf40, C16orf96, C1orf35, C20orf96, C2CD4A, C3orf18, C4BPA, C4orf33, C5AR1, CA10, CA11, CAAP1, CAB39, CAB39L, CACNB1, CACNB4, CACUL1, CALCOCO2, CAMKK2, CAMTA1, CAND1, CAPRIN2, CAPZA3, CARF, CASP8, CASR, CATSPER3, CATSPERQ, CAVIN3, CBLN1, CBR3, CCDC117, CCDC125, CCDC127, CCDC149, CCDC150, CCDC183, CCDC196, CCDC71, CCDC74A, CCDC77, CCDC88C, CCK, CCL14, CCL28, CCL4, CCL4L1, CCL4L2, CCNE2, CCNG2, CCNL2, CCSER2, CCT5, CD177, CD200R1, CD53, CD86, CDC14C, CDC37, CDC40, CDC42BPG, CDCA8, CDCP1, CDK12, CDK2, CDK2AP1, CEACAM18, CEP250, CEP57L1, CEP76, CEPT1, CERCAM, CFAP126, CFAP141, CFAP157, CFAP221, CFAP70, CFC1, CGB1, CGN, CHI3L2, CHIA, CHMP6, CHPF2, CHRAC1, CHURC1, CHURC1-FNTB, CIB1, CIMAP1C, CIMIP1, CISD1, CISD3, CIZ1, CLDN6, CLEC1B, CLEC3B, CLU, CMBL, CMIP, CMKLR2, CMTM1, CNIH3, CNN2, CNNM2, CNP, CNPY1, CNTD1, COA3, COCH, COG7, COL7A1, COPS5, CORO2B, COX11, COX4I1, COX7A2, CP, CPEB1, CPNE7, CPT1C, CRADD, CRAMP1, CREG1, CRYBA1, CRYBB1, CRYBG3, CSF3, CSGALNACT1, CSH1, CSNK1E, CSPP1, CSRP3, CST11, CST7, CSTF2T, CSTL1, CTAGE4, CTAGE8, CTBP2, CTBS, CTCF, CTRB2, CTSO, CTTNBP2NL, CUL1, CWC25, CX3CR1, CXCL17, CYB5R5, CYC1, CYP19A1, CYP24A1, CYP2B6, CYP2C9, CYP4V2, D2HGDH, DAAM1, DAOA, DAXX, DCAF1, DCAF15, DCAF5, DCAKD, DCC, DCT, DDX11, DDX5, DDX52, DECR1, DEDD2, DEFB129, DENND2B, DERA, DERL2, DESI1, DGKG, DGKH, DHRS2, DHRS4, DHRS4L2, DHRS7, DHX29, DIXDC1, DKK3, DLG1, DLX4, DLX5, DMD, DMRTA2, DMRTC2, DNAAF5, DNAJA1, DNAJA2, DNAJA3, DNAJB8, DNAJC21, DNASE1L2, DNASE1L3, DNM1, DNMT1, DNMT3A, DOCK2, DOK2, DOK5, DOLK, DPAGT1, DPH7, DPM1, DPM2, DPM3, DPYSL3, DRC9, DSG3, DSG4, DSN1, DTX1, DTX3L, DUSP26, DYNC1I2, E2F4, EAF1, EBAG9, ECD, ECE1, ECI1, EDN2, EDNRA, EEF1AKMT3, EEF1B2, EEF1D, EFCAB13, EFHD1, EFR3A, EFS, EGF, EID2, EIF4A3, EIF4EBP2, ELAVL3, EMC8, EMP1, EN2, ENOPH1, ENPP2, ENTPD6, EOGT, EPB41L5, EPHA10, EPHA2, EPN3, EPOP, ERBB2, ERC1, ERCC2, ERMP1, ERVMER34-1, ESR2, ESRP2, ETFB, ETS1, ETV2, EVA1A, EVC, EVX1, EXOC3, EXOC3L1, EXOC3L4, EXOC6, F2, FAAP100, FAM114A1, FAM117A, FAM149B1, FAM161A, FAM163A, FAM209A, FAM3D, FAM43A, FAM47E, FAM47E-STBD1, FAM50B, FAM53B, FAM90A1, FAM90A7, FANCC, FANCD2OS, FANCG, FARP2, FARS2, FASN, FASTKD3, FAT1, FBXL20, FBXO28, FBXO40, FBXO47, FBXO6, FBXW10, FCHO2, FCHSD2, FDFT1, FDX1, FETUB, FEZ2, FGF22, FHIT, FKBP14, FLI1, FLT3LG, FMC1, FMC1-LUC7L2, FMN1, FMO2, FMO4, FNBP1L, FNDC7, FOXO3, FREM2, FRMD6, FUT1, FXYD2, FYB1, FZD9, GALM, GALNT2, GALR1, GARIN6, GAS7, GASK1B, GAST, GATA4, GBA1, GBE1, GBP6, GBX1, GCK, GCN1, GCNT7, GDF5, GDPD3, GDPGP1, GET1, GFRA4, GFUS, GFY, GHITM, GIGYF1, GIMAP6, GIP, GIT2, GJB6, GJB7, GJD4, GJE1, GLDN, GLIPR2, GLUL, GLYAT, GLYATL1, GMFB, GNA13, GNB4, GNG14, GNPTAB, GOLGA4, GOLGA5, GOLGA6D, GOLT1A, GORASP1, GPAA1, GPC5, GPER1, GPR179, GPR45, GPR68, GPS2, GRAMD1B, GRAMD1C, GRB10, GRB7, GRIA4, GRIN2D, GRK4, GRM4, GSDMA, GSDMB, GSDMD, GSN, GSS, GSTA3, GSTA5, GTF2E1, GTF2IRD2, GTF2IRD2B, GTPBP2, GTSE1, GUCA1A, GUSB, GZMH, H2AC20, H2AC21, H2BC21, H4C8, HABP2, HACD4, HAS2, HCFC1R1, HCK, HCLS1, HDAC3, HDIP1, HEATR3, HECTD2, HEG1, HES2, HEXD, HIC2, HIP1R, HIVEP3, HK1, HMGN3, HMX2, HNF1B, HNF4G, HNRNPA1L2, HNRNPDL, HNRNPF, HOMER3, HOMEZ, HORMAD2, HOXA9, HOXB1, HOXB13, HOXB2, HOXB3, HOXB4, HOXB5, HOXB6, HOXB8, HOXC11, HPS1, HPS3, HRCT1, HRH3, HSD17B2, HSPB6, HTR3A, HTRA4, HYAL1, ID2, ID4, IFI30, IFIT3, IFNA8, IFNG, IFNGR1, IFNGR2, IFRD1, IFT140, IFT172, IGFBP7, IGFBPL1, IGSF23, IKZF3, IKZF5, IL10, IL11RA, IL16, IL17RC, IL17RE, IL18RAP, IL19, IL20RB, IL22RA2, IL37, IL6ST, ILDR2, INPP5A, IP6K1, IPMK, IQANK1, IRAG2, IRF2BP2, IRF4, IRF9, ISOC1, ISX, ISYNA1, IWS1, JAK2, JPH1, JUN, KANK1, KAT14, KAT7, KCNA10, KCNE2, KCNE5, KCNIP3, KCNJ3, KCNK12, KCNK15, KCNN3, KCTD12, KCTD20, KDM2A, KDM7A, KHDRBS1, KIAA0513, KIF22, KIR3DL1, KITLG, KLHL28, KLHL32, KLHL35, KLHL9, KLRD1, KLRF1, KMT2B, KMT2C, KNG1, KNSTRN, KPNA1, KPTN, KRABD3, KRT34, KRT5, KRT77, KRT8, KRTAP10-1, KRTAP19-8, KRTAP20-1, KRTAP29-1, KRTAP3-3, KRTAP5-4, KSR1, KTN1, KYAT1, KYNU, LAMA5, LAMB4, LAMC1, LAMC2, LAMTOR4, LAPTM4B, LARP7, LASP1, LASP1NB, LAX1, LCE2A, LCN12, LCN6, LCOR, LDHAL6A, LDHC, LDLRAD1, LDLRAP1, LEFTY1, LENEP, LENG9, LEP, LETM2, LGALS1, LGALS12, LGALS3BP, LGALS7B, LGI3, LHFPL2, LIFR, LIMD2, LMF1, LMLN, LMO7, LMOD1, LMX1A, LNX2, LONRF1, LOXHD1, LPCAT2, LRP11, LRRC14B, LRRC3C, LRRC61, LRRC73, LRRC8A, LRRFIP1, LRRIQ4, LSM10, LSM14B, LSM4, LUC7L2, LYPD2, LYPD4, LYRM4, LYZL6, LZTS2, MAB21L2, MAD1L1, MAD2L1BP, MAEL, MAF1, MAGEF1, MAGOH, MAGOHB, MAK, MAP1LC3A, MAP1LC3B2, MAP3K2, MAP3K20, MAP3K9, MAPK11, MAPK14, MAPRE3, MARK1, MAST4, MATN2, MAU2, MBD2, MBNL1, MBNL2, MC1R, MC3R, MCCC1, MCM4, MCM9, MCMDC2, ME2, MEA1, MED1, MED4, MEIS3, MEST, METTL5, METTL6, MFAP2, MFSD11, MGAT2, MGAT4A, MGST1, MICA, MIEF1, MIEN1, MIER3, MIOS, MIS12, MLLT6, MLX, MMD, MMP1, MMP16, MMP24, MOB1A, MOCS3, MORN3, MPPED2, MRGPRX1, MRGPRX3, MROH2B, MROH5, MRPL18, MRPL37, MRPL45, MRPS10, MRPS16, MRPS24, MS4A14, MSH2, MSH6, MSL2, MSRB3, MT1B, MT1M, MTERF1, MTERF3, MTMR10, MTMR4, MTREX, MTRR, MUC1, MUC17, MUC20, MXD4, MYBPH, MYH7, MYH7B, MYL11, MYL2, MYLK, MYNN, MYO15A, MYO16, MYO18B, MYRIP, NADK, NAIF1, NANOS3, NAPRT, NAPSA, NBEAL2, NBL1, NCK1, NCOA3, NCOA6, NDOR1, NDST1, NDUFA10, NDUFAF1, NDUFAF4, NDUFAF6, NDUFB10, NDUFS1, NDUFS6, NDUFS8, NECTIN1, NEFH, NEFL, NEMF, NEU4, NEUROD2, NFE2L3, NFKB2, NGDN, NGFR, NHERF1, NICOL1, NID1, NIPSNAP3A, NKD2, NKX2-1, NKX2-3, NKX2-8, NLGN1, NLRP3, NMD3, NMT1, NNT, NODAL, NOL7, NOP14, NOS3, NOX5, NOXRED1, NPFFR1, NPIPA1, NPIPA5, NPNT, NPS, NR4A1, NR6A1, NRF1, NRIP2, NRROS, NTSR1, NUBPL, NUDT14, NUDT17, NUDT8, NUF2, NUP155, NUP188, NUP54, NXPH2, OCM, OCSTAMP, ODF1, OGFOD3, OGFR, OLA1, ONECUT1, OPA1, OPLAH, OPN5, OPRL1, OR11H7, OR14A16, OR1D2, OR1F1, OR1J2, OR2A1, OR2A42, OR2A7, OR2C3, OR2G2, OR4K15, OR4K5, OR4M1, OR4M2, OR51D1, OR52N4, OR5A2, OR5B12, OR5H2, OR5J2, OR6C3, OR6C68, OR7C1, ORM1, ORM2, ORMDL3, OSMR, OXA1L, OXCT1, OXLD1, PA2G4, PAEP, PAGR1, PAIP1, PAM16, PARD3B, PARD6G, PARP10, PARP9, PAX2, PAX3, PAX6, PCARE, PCBP3, PCCB, PCDHA12, PCDHGC4, PCGF2, PCLAF, PCNX4, PCTP, PDCD2, PDE4D, PDE6C, PDE6G, PDK2, PDP1, PDRG1, PDZD2, PEAK3, PFDN4, PFKFB4, PFKL, PGAM1, PGAP3, PGLYRP4, PGM2L1, PGR, PGS1, PHACTR2, PHACTR3, PHB1, PHF19, PHF20L1, PI3, PI4K2B, PIGH, PIGT, PIK3C2A, PIK3CA, PIK3CD, PISD, PITPNA, PKHD1L1, PKIG, PKNOX1, PLAAT3, PLB1, PLCB2, PLCD1, PLCE1, PLCG2, PLCH1, PLCL2, PLCZ1, PLEC, PLEKHA8, PLEKHF2, PLEKHG2, PLEKHJ1, PLG, PLK2, PLPP5, PLS1, PLSCR2, PLXDC1, PLXNA1, PMEL, PMEPA1, PNPO, PODNL1, PODXL2, POLR1A, POLR1C, POLR1D, POLR2D, POLR3B, POM121C, POP7, PPARG, PPM1E, PPM1H, PPM1L, PPP1R12B, PPP1R14C, PPP1R1B, PPP2R5A, PPT2, PRAC1, PRAC2, PRAMEF12, PRB3, PRB4, PRDM14, PRELID3A, PRIMA1, PRKAG2, PRKAR1B, PRKDC, PRKG1, PRKRA, PRM3, PRMT5, PROC, PROCR, PROK1, PROSER3, PRPF6, PRR12, PRR14, PRR22, PRRC2B, PRRT1, PSCA, PSMA4, PSMB3, PSMC1, PSMD3, PSMG2, PTAFR, PTBP2, PTCD3, PTDSS1, PTGES, PTP4A1, PTP4A3, PTPRCAP, PTPRN2, PWP1, PXT1, PYM1, PZP, QARS1, QPCTL, QRFP, RAB11FIP3, RAB11FIP5, RAB15, RAB19, RAB2B, RAB6B, RABL2B, RABL3, RAD51B, RALGDS, RAP1A, RAPGEF4, RAPGEFL1, RASL10A, RBKS, RBL2, RCAN3, RCC1L, RCN1, RD3L, RELA, RELL2, REM1, REM2, REPIN1, RESF1, RETNLB, RFC1, RFWD3, RFX2, RGS14, RGS5, RHBDL2, RHOU, RIMKLB, RIMS2, RIPOR2, RNASE13, RND1, RNF122, RNF166, RNF187, RNF208, RNF216, RNF43, RNFT1, RNPS1, RO60, RORA, RPL19, RPL23, RPL36AL, RPP25L, RPS26, RPS6KA2, RPS6KB1, RRAS, RSAD1, RSPH10B, RSPH10B2, RTEL1, RTP2, RUFY4, RUSC1, RXFP4, RYR3, SAA1, SACK1A, SACK1C, SACK1H, SALL2, SAMD10, SATL1, SBDS, SCAF1, SCLT1, SCN4B, SCRIB, SCYL3, SDHA, SDR39U1, SEC11A, SEC61B, SEC61G, SEL1L, SELENOK, SELENOP, SEPTIN3, SERINC3, SERPINE3, SERTAD3, SETD7, SF3A2, SFRP2, SFTPC, SFXN1, SGCA, SGK3, SGMS1, SH2B2, SH2B3, SH2D3C, SH3BP4, SH3D19, SHANK2, SHARPIN, SHROOM2, SHTN1, SIAH2, SIGLEC1, SIGLEC6, SIRT7, SKAP1, SKIDA1, SLAIN1, SLBP, SLC10A6, SLC12A9, SLC14A2, SLC18A2, SLC1A4, SLC1A5, SLC1A6, SLC20A1, SLC22A3, SLC25A12, SLC25A35, SLC25A47, SLC29A1, SLC2A11, SLC35A1, SLC35B1, SLC35D2, SLC35F3, SLC35G2, SLC35G5, SLC38A7, SLC41A2, SLC45A2, SLC4A11, SLC4A2, SLC4A5, SLC5A8, SLC61A1, SLC6A19, SLC71A2, SLC7A4, SLCO1B3-SLCO1B7, SLCO2A1, SLFN13, SLN, SLURP1, SMARCA5, SMC3, SMG8, SMIM32, SMIM45, SMPDL3A, SMR3B, SMTN, SMYD5, SNAI1, SNAPC4, SNORC, SNRPD2, SNRPG, SNTB1, SNX19, SOAT1, SOCS5, SOCS7, SORBS3, SOX13, SOX14, SOX4, SOX8, SP3, SP4, SP8, SPACA1, SPACA4, SPAG1, SPAM1, SPATA2, SPATA20, SPATA6, SPATA6L, SPATA7, SPATS2, SPDYE2, SPDYE2B, SPDYE5, SPESP1, SPMIP3, SPO11, SPOCK1, SPON1, SPOP, SPPL2A, SPR, SPSB1, SPSB3, SRCIN1, SRP68, SRSF12, SRSF2, SS18, SS18L2, SSBP3, SSR1, SST, SSTR1, ST18, ST3GAL3, ST6GAL2, ST8SIA2, ST8SIA5, STAC2, STAP1, STARD3, STARD9, STEAP1B, STK4, STMN3, STMP1, STON2, STPG4, STX17, STXBP4, STXBP5L, SUFU, SUGP1, SUGT1, SULF2, SULT1A1, SUPT4H1, SUZ12, SYDE2, SYN3, SYNE4, TAC4, TACO1, TACR3, TADA2A, TAF1D, TAF1L, TAF5L, TAFA1, TAGAP, TAL2, TANGO2, TARP, TAT, TBC1D1, TBC1D10B, TBC1D13, TBC1D3, TBC1D3C, TBC1D3D, TBC1D3E, TBC1D3F, TBC1D3G, TBC1D3H, TBC1D3I, TBC1D3K, TBC1D3L, TBCEL, TBX19, TBX2, TBX21, TCAF2, TCAP, TCF25, TCF4, TCF7L1, TCIRG1, TCP1, TCP11L1, TCTN2, TEPSIN, TERB1, TERT, TEX22, TEX36, TFDP1, TFRC, TG, THBD, THBS2, THEMIS, THOC6, THOC7, THRA, TIGD5, TIMM13, TLCD5, TLX1, TM4SF1, TMC4, TMCC1, TMED4, TMEM100, TMEM107, TMEM108, TMEM132B, TMEM144, TMEM17, TMEM170B, TMEM176A, TMEM176B, TMEM177, TMEM203, TMEM248, TMEM259, TMEM269, TMEM67, TMEM74B, TMIGD3, TMPO, TMPRSS12, TMPRSS4, TMPRSS7, TMUB1, TNFRSF12A, TNFRSF6B, TNNI3K, TNNT1, TNS1, TNS4, TOB1, TOM1L1, TONSL, TOX4, TP63, TPBGL, TPD52L1, TPK1, TPRX1, TPST2, TRABD, TRAF3IP2, TRAPPC14, TRAPPC6A, TREM1, TREML2, TRIM2, TRIM27, TRIM31, TRIM52, TRIM60, TRIP4, TRIQK, TRMT61B, TRPC1, TRPV4, TRPV6, TSHZ2, TSNARE1, TSPAN9, TSSC4, TTC21A, TTC39C, TTC6, TTC9B, TTLL6, TUB, TUBB8, TUBD1, TXNDC2, TYSND1, TYW1, UAP1, UBAP2, UBC, UBE2H, UBL4B, UBR3, UBXN8, UCHL5, UGGT1, UGP2, UNC13B, UNC13D, UNC93A, UNCX, UPF3B, UPK3B, URB2, URM1, USF3, USP17L17, USP17L7, USP19, USP32, USP36, USP4, USP7, UTP14C, VAPB, VDAC2, VEPH1, VEZF1, VOPP1, VPS26C, VPS33B, VPS37D, VPS9D1, VSIR, WASF1, WBP2, WDR12, WDR26, WDR83, WDR83OS, WDR86, WFDC1, WFDC5, WNT10A, WSB2, XRCC6, XXYLT1, XYLB, XYLT2, YEATS2, YES1, YIPF3, YPEL2, YPEL4, YWHAB, YWHAG, YWHAQ, ZBTB20, ZDHHC11, ZDHHC11B, ZDHHC18, ZDHHC20, ZDHHC22, ZDHHC7, ZFAND1, ZFAND2B, ZFP64, ZFP69B, ZFTRAF1, ZGLP1, ZGRF1, ZMYND8, ZNF138, ZNF154, ZNF208, ZNF217, ZNF236, ZNF250, ZNF276, ZNF318, ZNF385B, ZNF415, ZNF419, ZNF436, ZNF438, ZNF468, ZNF496, ZNF497, ZNF517, ZNF532, ZNF565, ZNF578, ZNF582, ZNF619, ZNF621, ZNF670, ZNF705G, ZNF783, ZNF841, ZP1, ZPBP2, ZSCAN9, ZXDC
